Gene lists read by software from the paper's tables and supplementary files (Rummagene). Names were converted to human gene symbols, whatever the organism studied; row order is not kept.

Genes (7): BTF3L4 CAMTA1 PRPF38B PTP4A2 RABGGTB SYF2 THRAP3
Column: 41588_2026_2736_MOESM13_ESM.xlsx-Supplementary_Table2-gene; 41588_2026_2736_MOESM21_ESM.xlsx-Fig_8g-gene; 41588_2026_2736_MOESM21_ESM.xlsx-Fig_8h-gene; 41588_2026_2736_MOESM21_ESM.xlsx-Fig_8i-row_gene; 41588_2026_2736_MOESM21_ESM.xlsx-Fig_8i-column_gene

Genes (6): BTF3L4 CAMTA1 PRPF38B PTP4A2 RABGGTB SYF2
Column: 41588_2026_2736_MOESM21_ESM.xlsx-Fig_8j-gene_a

Genes (6): CAMTA1 PRPF38B PTP4A2 RABGGTB SYF2 THRAP3
Column: 41588_2026_2736_MOESM21_ESM.xlsx-Fig_8j-gene_b

Paper: PMC13553310
